Paper: PMC4867597
Source: Rummagene, which extracts columns of genes from supplementary tables. Genes are given as human symbols even where the study used another organism, and not in the table's order.

Column: srep25996-s2.xls-Table_S2-GeneSymbol
Caption: Supplementary Table S1
Genes (691): ACER2 ACP7 ACSL6 ACTG1 ACTR3 ADAM23 AGO3 AGTPBP1 AHCY AHCYL1 AIMP1 AKAP9 AKNA ALDOA ALG5 ALPL AMOT ANK3 ANKRD11 ANKRD26 ANKRD36 ANP32A ANP32B AP2B1 AP2M1 APBB2 APLP2 ARFGEF3 ASB3 ASNS ASTN2 ATF4 ATF6 ATF7IP ATG7 ATP11C ATP13A3 ATP1A1 ATP2A2 ATP2B1 ATP5F1A ATP5ME ATP5PB ATP6AP2 ATP6V1C2 ATRAID B4GALT3 BAIAP3 BCOR BDP1 BEX3 BLTP2 BMI1 BOD1L1 BRD4 BTAF1 BTBD16 C5orf58 CABLES2 CACUL1 CALR CANX CAPG CAPN2 CAPN7 CBX5 CCAR1 CCDC112 CCDC148 CCDC18 CCDC59 CCDC85A CCDC88A CCNE2 CCNG1 CCT3 CCT4 CDC42 CDKL5 CDYL CELF4 CENPE CENPF CENPK CEP128 CEP170 CEP295 CEP350 CFAP70 CHCHD3 CHD2 CHD4 CHMP1A CHST8 CIMIP2A CKAP4 CKAP5 CLEC2D CLIC4 CLIP4 CLNS1A CLPTM1L CNN3 CNOT1 CNOT6 CNTN4 COCH COG5 COL4A5 COPB1 COPS9 COX4I1 COX6A1 CPAP CPQ CPSF6 CPZ CROT CSDE1 CSF1R CSMD3 CSNK2B CTDSPL2 CUL1 CUL3 DACH1 DAPK1 DAZAP1 DDIT3 DDR2 DDX17 DDX21 DENND1B DGKI DHFR DHX15 DHX34 DIPK1A DIPK1B DNAAF9 DNAH2 DNAJA1 DNMT1 DOCK11 DRAM2 DRC9 DROSHA DSCAM DSG2 DTL DYNLT1 DZIP1 DZIP3 ECPAS EEF1A1 EEF1G EEF2 EEIG2 EFNA5 EHBP1 EIF1 EIF2AK2 EIF2S3 EIF3A EIF3C EIF3K EIF4A1 EIF4A2 EIF4E EIF4EBP1 EIF4G2 EIF4G3 EIF5 EIF5A EIF5B EIF6 ELP2 EMID1 ENO1 EP300 EPHA5 EPRS1 ERO1A ERP29 EXO1 FAM199X FANCI FAU FBXO15 FBXO22 FBXO31 FEM1B FLT4 FRA10AC1 FRAS1 FTH1 FTL FUS FUZ GABBR1 GALNT13 GANAB GAPDH GART GCC2 GCDH GGTA1 GLT8D1 GNAS GNL3 GOLGA4 GOLGA8A GOLGA8B GOLGB1 GOLIM4 GOLM1 GPBP1 GPX1 GPX4 GRB10 GRIK2 GTF2I GTF3C4 GUK1 H1-0 H1-2 H1-4 H2AC11 H2AC12 H2AC13 H2AC17 H2AC18 H2AC20 H2AC21 H2AC6 H2AC7 H2BC11 H2BC12 H2BC17 H2BC21 H2BC5 H3-3B H3C13 H3C15 H4C11 H4C14 H4C3 H4C5 HACD3 HAX1 HECTD1 HELLS HIGD1A HMGB1 HMGB2 HMGB3 HMMR HNRNPA0 HNRNPA1 HNRNPA1L2 HNRNPA2B1 HNRNPA3 HNRNPC HNRNPDL HNRNPH1 HNRNPH3 HNRNPR HNRNPU HP1BP3 HS3ST3A1 HSP90AA1 HSP90AB1 HSP90B1 HSPA5 HSPA8 HSPA9 HSPD1 HUWE1 HYCC2 IARS1 IFT140 IFT46 IFT80 INTS7 IP6K3 IPO7 IPO9 JTB KCNJ10 KIAA0825 KIAA1217 KIFC1 KIRREL3 KLHL29 KMT2A KRT10 KRTCAP2 KTN1 LAMC3 LAMP2 LAPTM4B LARS1 LCAT LCLAT1 LDHB LONP1 LRPPRC LTBP1 LUC7L3 LY9 LYLDT1 LYSET MACROD2 MAD1L1 MAP3K13 MAP4K5 MATR3 MAZ MDN1 MED27 MELK METTL5 MINDY2 MORF4L1 MOXD1 MPPED1 MRPL20 MSH6 MTA1 MTDH MTHFD1L MTHFD2 MTMR2 MTX2 MYCBP2 MYO10 MYO18A MZT2B NAA38 NACA NAIP NAP1L1 NAV2 NAXE NBEAL1 NBPF10 NCALD NCAPD3 NCAPG2 NCKAP1 NCOR2 NDUFA6 NDUFA7 NDUFB10 NDUFB11 NDUFS8 NEFM NEK1 NEK6 NEMF NHLRC2 NIN NISCH NME1-NME2 NOL10 NOP56 NOP58 NPM1 NREP NSF NUCB2 NUCKS1 NUCLEOLIN NUDCD3 OAZ1 OGA OPHN1 PABPC1 PAN2 PARP1 PBLD PCBP2 PCDH9 PCM1 PCNA PCSK2 PDCD5 PDE3A PDIA4 PHB2 PHF6 PHGDH PHIP PHKG1 PIGK PIGY PIK3R4 PLK4 PLS3 PNN PNPLA8 PODNL1 POLB POLDIP3 POLG POLI POLR2B PPIA PPM1L PPP1R12A PRELID3B PRKCB PRKDC PRKG1 PRP4K PRRC2C PSAP PSIP1 PSMA5 PSMA6 PSMD13 PTH1R PTMA PTPN13 PTPRK PTPRM PUM2 PUM3 PWWP2B PYCR1 PYGL RABEP1 RABGGTB RACK1 RAD21 RAD23B RAN RANBP1 RASGEF1A RBBP4 RBBP6 RBM15 RBM25 RBM39 RBMS3 RBX1 RCN1 RCN2 RERE RGPD5 RIC8B RIMS2 RMND5A ROBO1 ROBO2 RPL10 RPL10A RPL11 RPL12 RPL13 RPL13A RPL15 RPL17 RPL18A RPL19 RPL21 RPL22 RPL23 RPL23A RPL24 RPL26 RPL27 RPL27A RPL28 RPL29 RPL3 RPL30 RPL31 RPL32 RPL34 RPL35 RPL36 RPL36A RPL37 RPL37A RPL38 RPL39 RPL4 RPL41 RPL5 RPL6 RPL7 RPL7A RPL8 RPL9 RPLP0 RPLP1 RPLP2 RPN1 RPRD2 RPS10 RPS11 RPS12 RPS13 RPS14 RPS15 RPS15A RPS16 RPS17 RPS18 RPS19 RPS2 RPS20 RPS21 RPS23 RPS24 RPS25 RPS27 RPS27A RPS28 RPS29 RPS3 RPS3A RPS4X RPS5 RPS6 RPS7 RPS8 RPS9 RPSA RPSA2 RTN4 RUFY2 S100A14 SCARF1 SCARF2 SCRN3 SDHA SEC22C SEC61A1 SEC61G SEC63 SENP6 SEPTIN9 SET SETD2 SETX SEZ6L SF3B1 SF3B5 SF3B6 SFPQ SIGMAR1 SLC16A1 SLC1A5 SLC22A17 SLC25A24 SLC38A1 SLC38A2 SLC39A9 SLC3A2 SLC6A3 SLC7A1 SLC7A2 SLC7A5 SLIT2 SMARCA1 SMARCA2 SMC1A SMC3 SMC4 SMG1 SNRNP70 SNRPG SOCS5 SPDL1 SPTBN1 SRA1 SRRM1 SRSF1 SRSF11 SRSF3 SRSF5 SSB STAG2 STK11IP STMN1 STRA8 SUPT16H SUPT3H SVEP1 TAF15 TAF7 TAF9 TAFA5 TAGLN2 TAOK1 TAOK3 TARDBP TASOR TASOR2 TCERG1 TCP11L1 TEAD1 TET1 TIA1 TIAM1 TIMMDC1 TLE3 TM2D1 TM9SF3 TMBIM6 TMED2 TMED7 TMED9 TMEM131 TMEM14C TMEM259 TMF1 TMSB10 TNPO1 TNPO2 TOP2A TOPBP1 TPK1 TPT1 TPX2 TRA2A TRAPPC3 TRIM24 TRIP11 TSPAN13 TSR3 TTC3 TTC8 TTI2 TTK TUBA1A TUBA1B TUBA1C TUBB3 TUBB4B TUG1 TUT4 TXLNA TXN TXNL4A TXNL4B TXNRD1 U2SURP UBC UBE2D2 UBE2I UBE4B UBL5 UBR4 UBR5 UNC45B UQCRB URI1 USP16 USP37 USP9X VAMP7 VBP1 VPS11 VPS13A VPS13C VWC2 WDR47 XBP1 XPO1 XPO6 XPOT XRCC5 XRCC6 YARS1 YBX1 YBX3 YIPF4 YWHAE ZBTB7B ZC3H11A ZDHHC17 ZDHHC24 ZFAND1 ZNF146 ZNF280C ZNF638 ZNF768 ZSCAN18
